Paper: PMC9492672 (part 12 of 35)
Gene lists read by software from the paper's tables and supplementary files (Rummagene). Names were converted to human gene symbols, whatever the organism studied; row order is not kept.

Column: 41467_2022_33140_MOESM5_ESM.xlsx-322320_3_data_set_6842449_rh6lh-OLI_PG_m3
Caption: segregation, we identified pathways that are differentially weighted in each microglia subtype using gene module**2**  Supplementary Data 2
Genes (781): AADAT, ABCA8, ABCB4, ABCG1, ABHD2, ABLIM1, ABTB2, ACER3, ACSL1, ACTR3B, ADAM10, ADAM22, ADAM23, ADAM9, ADAMTSL3, ADD1, ADD3, ADGRA3, ADGRB3, ADGRG1, ADGRL3, AGMO, AGO3, AGO4, AGTPBP1, AIG1, AKAP13, AKAP6, AKAP7, AKT3, ALCAM, ANK2, ANK3, ANKH, ANKIB1, ANKRD28, ANKRD44, ANKS1A, ANLN, AOPEP, AP3B1, APBB2, APC, APLF, APP, APPL2, ARAP2, ARFGEF3, ARHGAP11A, ARHGAP15, ARHGAP21, ARHGAP24, ARHGAP28, ARHGAP32, ARHGAP35, ARHGEF3, ARID1A, ARID5B, ARMH4, ASAP1, ASCC1, ASXL3, ATF7IP, ATG4C, ATL1, ATOSA, ATP10B, ATP6V0A1, ATP8A1, ATRX, AUTS2, BAALC, BABAM2, BACH2, BAZ2B, BBX, BCAS1, BCHE, BCL2, BCR, BEND6, BEND7, BMP7, BNIP3L, BPNT2, BRI3BP, BTRC, BZW2, C1GALT1, C9orf85, CABCOCO1, CACNA2D1, CADM2, CAMK2D, CAPN2, CARNMT1, CAT, CAVIN4, CBFB, CBLN2, CCDC15, CCDC175, CCDC88A, CCNY, CCP110, CD302, CD69, CD83, CDC42BPA, CDC42SE2, CDH19, CDH2, CDH20, CDH7, CDH8, CDK17, CDK6, CDKN2A, CEP170, CEP192, CEP83, CEP85, CFAP20DC, CHD6, CHD7, CHKA, CHRNA1, CHST11, CIB3, CLASP2, CLGN, CMIP, CNDP1, CNKSR2, CNKSR3, CNTN1, COL28A1, COL4A2, COLGALT2, COPA, CPEB2, CPEB3, CPM, CPS1, CRACD, CREB5, CRIM1, CRLS1, CRPPA, CRTC3, CSGALNACT1, CSGALNACT2, CSMD1, CTNNA3, CTNNBIP1, CTNND2, CTTNBP2, CYRIB, DAB2, DCBLD2, DCC, DCDC2C, DCUN1D3, DDHD1, DDHD2, DENND2A, DENND2C, DENND5A, DENND6A, DEPDC7, DEPTOR, DGKB, DGUOK, DIPK1A, DIPK1C, DIS3L2, DISC1, DLC1, DLG1, DLG2, DLL1, DNAJC6, DNER, DNM3, DOCK1, DOCK10, DOCK4, DOCK5, DOCK9, DPY19L1, DPY19L2, DPY19L3, DSG2, DSG4, DST, DTWD2, DUSP10, DUSP16, DYNC1I2, DYSF, EDA, EDEM3, EDIL3, EIF4G3, ELAPOR2, ELF2, ELL2, ELMO1, EML5, ENAH, ENOX1, ENPP2, EPB41L2, EPB41L3, EPB41L4A, EPS15, EPS8, ERBB4, ERBIN, ERC2, ERCC6, ETNPPL, ETV5, EVI5, EXOC6B, EXT1, EYA1, EYA2, EYA3, EYA4, FAM107B, FAM117B, FAM120B, FAM124A, FAM13A, FAM13C, FAM149A, FAM168A, FAM171A1, FAM193B, FAXC, FBN1, FBXO27, FCHSD2, FECH, FEZ1, FGF12, FGGY, FHIT, FIG4, FIGN, FMNL2, FMO3, FNBP1, FNIP1, FOLH1, FOXN2, FRMD4B, FRMD5, FRMD6, FRRS1, FRY, FRYL, FSD1L, FSTL1, FUT8, FYN, GAB1, GAB2, GALC, GALNT18, GALNT3, GAREM1, GBE1, GCFC2, GCLC, GDPD1, GFOD1, GLB1, GLCE, GNA12, GNAI1, GNAQ, GNG2, GOLIM4, GPATCH8, GPD2, GRAMD2B, GRB14, GREB1L, GRIA2, GRID2, GRIK2, GRM3, H2BC18, HCN2, HDAC9, HEATR5A, HECTD2, HECW2, HELZ, HEPACAM, HFM1, HHIP, HIBADH, HIVEP1, HMGN3, HNF1B, HSD11B1, HSD17B11, HSPG2, HYCC1, IGF1R, IGSF11, IKZF2, IL1RAP, IL1RAPL1, IL20RA, ILRUN, INPP5F, INTS6, INTU, IQCJ-SCHIP1, ITGB8, ITPKB, ITPR1, ITPR2, ITPRID2, JAK2, JAKMIP2, JARID2, JAZF1, JMJD1C, KAT2B, KCNK10, KCNT2, KCTD8, KDM4C, KIAA1958, KIF13A, KIF13B, KIF16B, KIF19, KIF2A, KIF6, KIFC3, KIRREL3, KLF7, KLF8, KLHL13, KLHL2, KLHL32, KLHL4, KPNA4, KYAT3, L3MBTL1, LANCL1, LDLRAD3, LHFPL2, LIFR, LIMCH1, LMNB1, LNX1, LPAR1, LPP, LRBA, LRP11, LRP12, LRP1B, LRP4, LRP6, LRRC1, LRRC8C, LRRC8D, LRRFIP1, LRRTM4, LSAMP, MACF1, MACROH2A2, MAML2, MAML3, MAN1A2, MAN2A1, MAP2K6, MAP3K1, MAP3K13, MAP4K4, MAP4K5, MAP7, MARK1, MAST2, MAST4, MB21D2, MBNL1, MBNL2, MCAM, MCM9, MCU, MCUB, MDGA2, MED23, MEGF9, MEIS2, MET, METAP1, MGAT5, MID1, MINDY2, MITF, MLLT3, MMEL1, MOB3B, MOBP, MOGAT1, MON2, MOSPD2, MPDZ, MRTFA, MSANTD3-TMEFF1, MSRB2, MSRB3, MTMR10, MTMR2, MTMR3, MUSK, MXI1, MYO10, MYO1D, MYO1E, MYO5A, MYO6, NAALADL2, NALCN, NAV2, NBEA, NCAM2, NCKAP5, NCOA2, NCOA6, NCOA7, NDRG2, NEDD4, NEDD4L, NEK4, NELL1, NEO1, NF1, NFASC, NFAT5, NFIA, NFIB, NFKB1, NID2, NKAIN2, NKD1, NLGN1, NLK, NMNAT2, NPAS3, NR3C1, NR3C2, NRXN1, NRXN3, NTAQ1, NTN4, NUDT3, NXPE3, OPALIN, OSBPL6, P2RY1, PAG1, PAK5, PANX1, PARD3, PCDH10, PCDH15, PCDH17, PCDH7, PCDH9, PCDHAC2, PCNX2, PCYT1B, PDCD4, PDE10A, PDE4B, PDE4D, PDGFC, PDGFRL, PDK1, PDLIM5, PDZD8, PEX5L, PGAP1, PHF21A, PHKA1, PHKB, PHLPP1, PHLPP2, PHYHIPL, PICALM, PID1, PIP4K2A, PIR, PKD2, PLCB4, PLCL1, PLEKHA2, PLPP1, PLS3, POLR3G, POLRMT, PPFIBP1, PPM1E, PPM1K, PPP1R12A, PPP1R21, PPP1R9A, PPP2R2A, PPP2R2B, PPP2R5A, PPP3CA, PPP3CC, PRAG1, PRCP, PRICKLE1, PRICKLE2, PRIMA1, PRKACB, PRKCA, PRKCQ, PRKD1, PRKN, PROX1, PRR5L, PRRX1, PSD3, PTBP2, PTK2, PTPDC1, PTPN1, PTPN13, PTPN9, PTPRD, PTPRJ, PTPRK, PURG, PXK, PYGO1, QKI, QTMAN, RAD51B, RALYL, RANBP17, RAP1A, RAP1GAP, RAP1GDS1, RAPGEF2, RAPGEF5, RASGRF2, RASSF2, RBPJ, RCAN2, RDX, RECQL5, RELN, REPS1, REPS2, RERE, RETREG1, RFC1, RFTN2, RGL1, RGS12, RHOT1, RIMS1, RIN2, RNF125, RNF130, RNF141, RNF150, RNF157, RNF38, ROBO1, ROCK2, RORA, RPA1, RTN1, RTN3, RTRAF, RYBP, RYR3, SAMD12, SAMD13, SBF2, SCMH1, SCNN1G, SECISBP2L, SEL1L3, SEMA3E, SEMA4D, SEMA5A, SEMA6D, SERINC5, SESTD1, SETD5, SETD7, SF3A1, SGCE, SGIP1, SGK1, SGK3, SH3BGRL2, SH3D19, SH3GL3, SH3RF1, SH3RF3, SH3TC2, SHC4, SHLD1, SHROOM4, SHTN1, SIK3, SIPA1L1, SIPA1L2, SIRT5, SLAIN1, SLC16A14, SLC16A7, SLC1A3, SLC23A2, SLC24A2, SLC25A13, SLC26A5, SLC39A11, SLC44A1, SLC44A5, SLC8A1, SLC8A3, SLC9A9, SLCO1A2, SLIT3, SMAP2, SMG7, SMIM7, SMOC1, SMURF1, SNCA, SNX1, SNX30, SORBS2, SOS1, SOX13, SPAG9, SPATA6, SPATS2L, SPOCK3, SPPL3, SPRED1, SPRED2, SPTAN1, SPTLC2, SRD5A1, SRGAP1, SRGAP3, SRPK2, SSH2, ST18, ST3GAL6, ST6GALNAC3, STAM, STARD13, STIM1, STK39, STN1, STRN, STX12, STXBP4, STXBP6, SUCO, SULF2, SULT1B1, SYNE1, TAF5L, TANC1, TANC2, TAOK3, TCF12, TCF4, TET1, TET2, TEX2, TGFA, TGFBR3, TIAM1, TIPARP, TJP1, TLE1, TLE4, TLL2, TMCC1, TMEFF2, TMEM117, TMEM170B, TMEM178B, TMEM26, TMEM38B, TMEM87B, TMOD2, TMTC2, TNIK, TOP1, TRHDE, TRIM2, TRIM33, TRIM36, TRIM67, TRIO, TRIQK, TRPC1, TRPM6, TTC39C, TTC7B, TTC8, TTLL11, TTLL5, TTLL7, TULP4, TVP23C, UBAC2, UBE2D2, UBE2E2, UBE2E3, UBL3, UBR5, UGP2, UGT3A2, UGT8, ULK2, USP15, USP25, USP31, USP47, USP6NL, UST, VLDLR, VMP1, VRK2, WASHC5, WDFY2, WDR17, WDR59, WIPF1, WNK1, XKR9, XRCC4, YTHDC1, ZBTB20, ZBTB44, ZC3H12C, ZDHHC2, ZDHHC20, ZEB2, ZFHX4, ZFPM2, ZFYVE16, ZMAT1, ZMIZ1, ZMYM1, ZNF236, ZNF3, ZNF326, ZNF423, ZNF438, ZNF462, ZNF516, ZNF563, ZNF565, ZNF608, ZNF827, ZNRF1, ZSWIM6

Column: 41467_2022_33140_MOESM5_ESM.xlsx-322320_3_data_set_6842449_rh6lh-OLI_PG_m4
Caption: segregation, we identified pathways that are differentially weighted in each microglia subtype using gene module**2**  Supplementary Data 2
Genes (755): AATF, ABCA5, ABCB7, ABCC9, ABCD3, ABI2, ACAD11, ACADSB, ACAP2, ACBD6, ACTR3, ADK, AFF1, AFG1L, AFG2A, AGK, AGPAT5, AGPS, AHCTF1, AHCYL2, AKAP9, ALDH3A2, ALG13, ALG5, ALG6, ALKBH3, ALMS1, ALS2, ANAPC1, ANAPC10, ANAPC4, ANKRD10, ANKRD12, ANKRD17, ANKRD52, ANO10, AP1G1, AP4E1, AP5M1, APBA1, APPBP2, APPL1, AQR, ARB2A, AREL1, ARFGEF1, ARFIP1, ARHGAP5, ARID1B, ARID2, ARIH1, ARL5A, ARL5B, ARL6, ARL6IP6, ASB3, ASCC3, ASXL2, ATAD1, ATAD2B, ATE1, ATF2, ATG10, ATG2B, ATP11B, ATP11C, ATP13A4, ATP2C1, ATP6V1H, ATP7A, ATP9B, ATR, AUH, BAZ1B, BBS2, BBS9, BCKDHB, BCLAF1, BIRC2, BIRC6, BLTP1, BOD1L1, BORA, BRD10, BRD7, BRWD1, BTAF1, C10orf88, C1orf105, C2CD3, C2CD5, CAAP1, CAND1, CAPN7, CASD1, CASP8AP2, CBLB, CBR4, CCDC102B, CCDC14, CCDC18, CCDC28A, CCNL1, CCSER2, CD47, CDC73, CDIN1, CDKAL1, CDYL, CEBPZ, CENPC, CEP120, CEP128, CEP135, CEP162, CEP290, CEP78, CEP85L, CEPT1, CERT1, CHCHD3, CHD1, CHIC1, CHM, CIRSR, CLCN3, CLK4, CMC1, CNOT1, CNOT2, CNOT4, CNOT6L, CNTRL, COG2, COG3, COG5, COG6, COMMD10, COP1, COPB1, COPG2, COX16, CPD, CPEB4, CPLANE1, CPSF6, CRADD, CROT, CRY1, CSNK1G3, CSNK2A2, CSTF3, CUL1, CUL2, CUL3, CWC27, CYB5R4, CYLD, DBT, DCAF5, DCP1B, DCTN4, DDX10, DDX52, DENND1A, DENND4A, DERA, DESI2, DHX15, DHX35, DHX36, DHX9, DICER1, DMTF1, DMXL1, DNAJB4, DNAJC1, DNAJC13, DOP1A, DPH6, DPM1, DPP8, DROSHA, DYM, DYNC2LI1, DYRK1A, DZIP3, ECPAS, EDEM1, EEA1, EED, EGLN1, EIF2D, EIF3H, EIF4B, ELF1, ELMOD2, ELP2, ELP4, EMC2, EMSY, EPC2, EPG5, EPM2A, EPRS1, ERCC6L2, ERMARD, ERO1A, ERP44, ETAA1, EWSR1, EXOC1, EXOC2, EXOC4, EXOC5, EXT2, FAF1, FAM133B, FAM135A, FAM13B, FAM185A, FAM234B, FAM76B, FAM91A1, FANCB, FARS2, FBXL17, FBXL4, FBXO11, FBXO38, FBXO7, FBXW11, FCHO2, FER, FERMT2, FERRY3, FEZ2, FIP1L1, FKBP15, FKTN, FNDC3A, FOXJ3, FPGT, FTO, FUBP1, G2E3, GABPA, GALNT1, GATAD1, GDAP2, GFM1, GFM2, GIGYF2, GIN1, GOLGA4, GPATCH2, GPHN, GSAP, GSK3B, GTF2E2, GTF3C3, GTPBP10, HACE1, HADH, HBP1, HBS1L, HCFC2, HDGFL3, HEATR1, HECTD1, HINT3, HIPK3, HIRA, HMG20A, HNRNPD, HNRNPK, HSD17B12, HSD17B4, HSF2, HSPA4L, HUWE1, IARS1, ICE1, ICE2, IFT25, IMMP1L, IMPA1, INTS12, INTS13, INTS14, IPO11, IREB2, ITFG1, ITSN2, IWS1, JMJD7, KANSL1, KANSL3, KAT6A, KATNAL1, KDM1A, KDM3A, KDM5A, KIAA0753, KIAA1328, KLHL28, KLHL3, KPNA1, L2HGDH, LARP4, LARP4B, LCA5, LCLAT1, LEMD3, LMLN, LNPK, LRPPRC, LRRC40, LRRC69, LTN1, MACO1, MACROH2A1, MAP2K4, MAP2K5, MAP3K4, MAP3K7, MAP4K3, MAPKAP1, MBD2, MBD5, MBIP, MBLAC2, MBTPS1, MCPH1, MDM4, MDN1, ME2, MED13, MED13L, MED14, MED27, METTL25, METTL8, MFF, MFN1, MFSD1, MFSD8, MGA, MICU2, MICU3, MIER1, MINDY3, MINDY4, MIOS, MLH3, MNAT1, MRE11, MRPL39, MRPS27, MRPS6, MSANTD2, MSH3, MSH6, MTERF1, MTMR8, MTR, MTREX, MYCBP2, MYEF2, MYSM1, NAA15, NAA16, NAA35, NADK2, NAP1L1, NARS2, NBAS, NCAPD3, NCBP1, NCKAP1, NDC1, NDUFAF2, NDUFAF5, NEK1, NEK7, NFATC3, NGLY1, NHLRC3, NIPBL, NMBR, NME7, NNT, NOL10, NRF1, NSUN2, NSUN6, NTPCR, NUBPL, NUP133, NUP153, NUP37, NUP54, NUP58, OGT, OLA1, OPA1, ORC4, ORC5, OSBPL8, OSBPL9, OTUD4, OXSR1, PABPC1, PACRGL, PAPOLA, PARG, PARN, PCCA, PCF11, PCMTD2, PCNX1, PDCD10, PDHX, PDS5A, PDS5B, PDSS2, PELI1, PEX3, PEX7, PGBD1, PHF14, PHF2, PHF20L1, PHF3, PHF6, PHIP, PIGK, PIGN, PIK3C3, PIK3CA, PIK3CB, PIK3R4, PIKFYVE, PIP4P2, PIWIL2, PKN2, PLEKHA8, POLA1, POLI, POLR2B, POLR3B, POT1, POU2F1, PPHLN1, PPIP5K2, PPM1B, PPP1R12B, PPP2R5E, PPP3R1, PPP4R2, PPP4R3A, PPP4R3B, PPP6R3, PRDM10, PRIM2, PRKAA1, PRMT3, PRPF39, PRPF40A, PRRC2C, PSMD1, PSMD12, PSME4, PSPC1, PTAR1, PTCD2, PTEN, PUM1, PUM2, QSER1, R3HCC1L, RAB11FIP2, RAB21, RAB22A, RAB28, RAB33B, RAB3GAP1, RABGAP1, RAD18, RALGAPB, RANBP9, RB1, RB1CC1, RBBP6, RBM26, RCHY1, RCL1, RCOR3, RDH14, RECQL, RELCH, RESF1, RFC3, RFX7, RHEB, RIC8B, RICTOR, RIF1, RLF, RMND5A, RNF111, RNF13, RNF20, RNGTT, RNLS, ROCK1, RPAP2, RPRD1A, RPRD1B, RPS6KC1, RSBN1, RSF1, RSRC1, RSU1, RTTN, RUFY3, SACM1L, SAMTOR, SCAF11, SCAF4, SCAF8, SCFD1, SCFD2, SCO1, SDCCAG8, SDHAF2, SEC22A, SEC31B, SECISBP2, SEL1L, SENP5, SENP6, SENP7, SEPSECS, SESN1, SETX, SF1, SHPRH, SHQ1, SKIC3, SLAIN2, SLC10A7, SLC25A31, SLC25A40, SLC26A7, SLC30A7, SLC30A9, SLC35D1, SLC35F5, SLC38A6, SLC38A9, SLC39A9, SLC45A2, SLC49A4, SLF2, SLK, SLX4IP, SMAD2, SMAD5, SMAP1, SMARCAD1, SNX13, SNX24, SNX4, SP3, SP4, SPACA1, SPATA6L, SPIN1, SPOPL, SRBD1, SREK1, SRSF11, SS18, STAG2, STAM2, STAU2, STRN3, STT3B, STX16, STX17, STXBP5, SUCLG2, SUPT20H, SUPT3H, TAB2, TAB3, TAF3, TANK, TARBP1, TASOR, TASOR2, TATDN1, TBC1D15, TBC1D23, TBC1D32, TBC1D5, TBCEL, TBCK, TBL1XR1, TCAIM, TCERG1, TDP1, TDRD3, TDRD7, TENT2, TFB1M, TFG, TGDS, TGFBRAP1, THOC1, THUMPD2, TIAL1, TM2D1, TM9SF2, TMEM131, TMEM135, TMEM161B, TMEM168, TMEM245, TMEM260, TMEM39A, TMEM65, TMEM87A, TMF1, TMTC3, TMX3, TMX4, TNKS, TNKS2, TNPO1, TOP2B, TPK1, TPP2, TRAM1, TRAPPC11, TRAPPC8, TRIP11, TRIP12, TRMT13, TSC22D2, TSEN15, TTC13, TTC14, TTC21B, TTC27, TUBE1, TUBGCP3, TUT7, UBA6, UBAP2L, UBE2D1, UBE2G2, UBE3A, UBE3D, UBP1, UBQLN1, UBR2, UBR3, UBXN2B, UCHL3, UCHL5, UFL1, UFM1, UGGT1, UHMK1, UIMC1, UMAD1, USO1, USP24, USP37, USP40, USP48, USP8, USPL1, UVRAG, VPS13C, VPS41, VPS54, VPS8, VRK1, VTA1, VTI1A, VWA8, WAC, WASHC4, WDFY3, WDPCP, WDR11, WDR26, WDR33, WDR35, WDR41, WDR43, WDR48, WDR7, WDR70, WDR75, WDR91, WDSUB1, WRN, XPO4, XPO7, XRN2, YAF2, YLPM1, YME1L1, YTHDF3, ZBED6, ZBTB40, ZC3H6, ZC3H7A, ZCCHC7, ZDHHC17, ZFAND3, ZFAND4, ZFP37, ZFR, ZMPSTE24, ZMYM2, ZMYM4, ZNF106, ZNF148, ZNF18, ZNF207, ZNF227, ZNF292, ZNF318, ZNF337, ZNF407, ZNF451, ZNF454, ZNF471, ZNF484, ZNF518A, ZNF546, ZNF549, ZNF571, ZNF583, ZNF624, ZNF644, ZNF655, ZNF782, ZNF800, ZW10

Column: 41467_2022_33140_MOESM5_ESM.xlsx-322320_3_data_set_6842449_rh6lh-OLI_PG_m5
Caption: segregation, we identified pathways that are differentially weighted in each microglia subtype using gene module**2**  Supplementary Data 2
Genes (647): AASS, ABCB9, ABCC1, ABCC2, ABHD6, ABL1, ACSS1, ACTG2, ACTN4, ADAM12, ADAM19, ADAM33, ADAMTS17, ADAP1, ADCY5, ADGRL1, ADORA1, ADORA2B, AFF4, AGAP1, AGBL2, AGO2, AGPAT4, AKAP8, AKAP8L, AKR1A1, ALDH2, ALDH3B1, AMBRA1, AMN1, ANKRD11, ANKRD13A, ANKRD23, ANKRD33B, APBA2, AQP11, ARAP1, ARHGAP1, ARHGAP23, ARHGEF1, ARHGEF10, ARHGEF17, ARHGEF2, ARHGEF37, ARHGEF7, ARID4B, ARL8A, ARMC6, ARMH3, ARNT2, ARRDC3, ASB5, ATG13, ATP10D, ATP11A, ATP9A, ATPAF1, ATXN7L1, B3GAT1, B3GAT3, B4GALT5, BACE1, BAHCC1, BCAR1, BCL2L1, BCL9, BCORL1, BDH2, BICD2, BICRA, BIN2, BLTP3A, BMERB1, BMF, BMP1, BMPR2, BOC, BORCS5, BST1, BTBD16, C10orf90, C19orf12, C19orf18, C21orf91, C22orf23, CA2, CADPS2, CALD1, CAMK2G, CAMSAP1, CAMTA1, CAND2, CASP3, CATSPERD, CATSPERE, CBX7, CCSAP, CD22, CD82, CDC42BPB, CDH11, CDK18, CDK19, CECR2, CEP97, CERCAM, CERS4, CFAP44, CFAP70, CFAP99, CHADL, CHRNB3, CLASRP, CLCC1, CLCN6, CLEC17A, CLIC4, CLIP2, CLMN, CLTCL1, CLYBL, CNBD2, CNTLN, CNTN2, COBL, COL9A2, COL9A3, COQ4, COQ5, COQ8B, CORO1C, CORO2A, CORO2B, CPNE2, CREB3L2, CREBRF, CREM, CRY2, CRYL1, CSMD2, CSRP1, CTBP2, CTIF, CUEDC1, CUX1, CYGB, CYP27A1, CYTH1, DAAM2, DAPK2, DBF4, DDB2, DDI2, DDR1, DDX60L, DENND11, DENND2B, DGKH, DGKI, DGKZ, DHRSX, DHX30, DHX32, DHX58, DIP2B, DIP2C, DIPK2A, DLG5, DNAH6, DNM2, DNMT3A, DOCK3, DOT1L, DPF3, DPP6, DSCAML1, DSTYK, DTX1, DUSP15, DZIP1, EBF4, EBPL, ECE1, ECHDC2, ECHDC3, EDC3, EEF2K, EEFSEC, EEIG1, EEPD1, EFCAB6, EFEMP1, EHHADH, EIF4H, ELAVL3, EML1, EP400, EPB41L1, EPN2, ERBB3, ETV6, EVA1C, EZH1, EZH2, FA2H, FADS1, FAM131B, FAM222A, FAM53B, FARP2, FAXDC2, FBXL7, FCHO1, FKBP5, FLCN, FNIP2, FOXK1, FOXN3, FOXO1, FOXO3, FOXO6, FRAT2, FXN, GALNS, GALNT6, GAREM2, GARNL3, GARRE1, GAS7, GLTP, GNAO1, GPBP1L1, GPSM1, GRB10, GRIK4, GRIN2B, GSR, GTF2I, HACD1, HDAC5, HDAC7, HERC6, HHAT, HID1, HIP1, HIP1R, HIPK2, HORMAD1, HPN, HPS1, HSF2BP, IFFO2, IFIT1, IFT88, IL17RD, INF2, INSR, INTS7, ITCH, ITFG2, ITPK1, JADE2, JAKMIP3, JPT2, KAZN, KCNIP3, KCNN3, KCTD2, KDM2B, KDM6A, KEL, KIAA0930, KIF1B, KIF21B, KIF3C, KLHL21, KLHL24, KLHL36, KRT25, KSR1, LAP3, LARP1, LATS1, LATS2, LDLRAD4, LETM2, LETMD1, LHPP, LIG1, LIPE, LLGL1, LNPEP, LPCAT1, LPGAT1, LRRC71, LSMEM2, LSP1, LTBP3, LTBP4, LURAP1, LYST, MACROD1, MAD1L1, MAL, MAP2K3, MAP2K7, MAP3K14, MAP4K2, MAPKAPK3, MAPT, MAST3, MATN2, MCM10, MEGF10, MFAP3L, MICAL3, MICALL1, MINK1, MOK, MORN3, MPP2, MRPS23, MRRF, MSI2, MTCL2, MTHFD1L, MTM1, MTSS1, MTURN, MYBPHL, MYH9, MYO19, MYO9B, MYRF, N4BP2L1, NAP1L4, NASP, NAV1, NCAM1, NCKAP5L, NCOR2, NDE1, NDRG1, NDST1, NECTIN1, NEK6, NELFB, NFIC, NFIX, NFKBID, NINJ2, NIPAL3, NKTR, NLN, NMI, NMRAL1, NOL4L, NPAS2, NPC1, NPHS1, NPR2, NSMCE2, NSUN3, NTM, NUDT5, OCA2, ODF2L, OLFM2, OLFML2A, OSBP2, OSBPL1A, OSBPL2, OSBPL5, OTUD7A, OTUD7B, P2RX7, PACS2, PADI2, PAIP2B, PANK2, PARP8, PBLD, PBX1, PCCB, PCGF5, PCNX3, PDE1C, PDE4DIP, PDLIM3, PDPK1, PEDS1, PEPD, PFKFB3, PHACTR1, PHACTR3, PHF20, PHF21B, PHKA2, PHLDB1, PHLDB2, PI4K2A, PIAS2, PIEZO1, PIK3C2B, PIK3IP1, PINX1, PITRM1, PLAAT1, PLAAT3, PLD1, PLEKHG3, PLEKHH1, PM20D2, PMFBP1, PNPLA6, POLN, POLR2F, POMK, PPARA, PPFIBP2, PPP1R10, PPP1R13B, PPP1R16B, PPP1R37, PPP6R2, PREX1, PRIMPOL, PRKAR1B, PRKCI, PRMT8, PRODH2, PRR12, PRUNE2, PSEN1, PSRC1, PTPN11, PTPRE, PTPRF, PTPRS, PYROXD2, RAB11FIP4, RAB32, RAB40B, RAB7B, RABL6, RAMP1, RAPGEF3, RASAL1, RASGRP3, RBFOX1, RBM19, RCBTB1, RCCD1, RGS3, RHBDD1, RHBDL2, RINL, RIPK1, RMDN2, RNF144A, RNF170, RNF19B, RNF220, RPRD2, RPS6KA1, RPS6KA2, RPS6KA3, RPS6KA5, RTF2, RUSC2, SAMD4B, SAMD8, SCARB1, SCARB2, SCARF1, SCD, SDHC, SDK2, SEC14L1, SEC14L5, SEMA3B, SERAC1, SERPINB9, SERPINF2, SETBP1, SFMBT2, SFXN1, SFXN5, SGK2, SGTB, SH3PXD2A, SH3PXD2B, SH3YL1, SHANK3, SHROOM2, SIAH3, SIK2, SIL1, SIPA1L3, SIRT2, SKA3, SKI, SLC12A9, SLC13A3, SLC20A2, SLC22A15, SLC22A23, SLC25A24, SLC25A42, SLC27A1, SLC27A4, SLC2A10, SLC35D4, SLC35E3, SLC4A5, SLC5A11, SLC66A1, SLC6A6, SLC9A8, SMARCA2, SMARCA4, SMCO1, SMPDL3B, SNED1, SNX15, SNX29, SNX7, SNX9, SORBS1, SORBS3, SORT1, SP110, SPACA6, SPACDR, SPNS2, SPOCK2, SPSB1, SPTBN1, SRCIN1, SRL, SRP54, SRPRB, SS18L1, SSBP2, SSBP3, SSBP4, SSPN, ST3GAL5, ST7, STARD3, STARD7, STARD9, STK10, STK3, STOX2, SUSD6, SYNE3, SYNJ2, SYT14, SYT9, SZRD1, SZT2, TACC1, TACR3, TAFA5, TANGO2, TBC1D10B, TBC1D16, TBC1D22A, TBC1D31, TCF20, TCFL5, TEAD1, TECPR2, TET3, TFAP4, TFEB, TFRC, THOC2, TJAP1, TLN2, TMC7, TMCC2, TMCC3, TMEM120B, TMEM132B, TMEM144, TMEM184B, TMEM94, TNIP1, TNRC18, TNS2, TOGARAM2, TOPBP1, TRAF2, TRAPPC12, TRAPPC9, TRIM35, TRIM37, TRPC4AP, TRPV1, TRPV6, TSC1, TSNARE1, TSPAN15, TSPAN5, TTC23, TTLL4, TTLL9, UBAP2, UBE2G1, UBE2L3, UBE2R2, UBE2Z, UCK2, UNK, UPF3B, USP2, USP54, VSTM4, WDR20, WIPI1, WSCD1, WWP2, YEATS2, YPEL2, ZBTB16, ZBTB5, ZC3H18, ZDHHC9, ZER1, ZFX, ZFYVE19, ZFYVE28, ZMYND8, ZNF215, ZNF274, ZNF517, ZNF532, ZNF536, ZNF540, ZNF585B, ZNF618, ZNF704, ZNF775, ZNF823, ZSCAN21

Column: 41467_2022_33140_MOESM5_ESM.xlsx-322320_3_data_set_6842449_rh6lh-OLI_PG_m6
Caption: segregation, we identified pathways that are differentially weighted in each microglia subtype using gene module**2**  Supplementary Data 2
Genes (630): AAK1, ABCC5, ABHD18, ABLIM2, ACACA, ACACB, ACAD10, ACAD8, ACO1, ACOX3, ACTR5, ADCK1, ADCY9, AEBP2, AFDN, AGFG1, AHI1, AKAP10, ALDH6A1, ALG14, ALKBH8, AMMECR1, ANAPC5, ANKHD1, ANKRD13C, ANP32A, APIP, ARFGEF2, ARHGAP17, ARHGAP44, ARHGEF11, ARHGEF12, ARID4A, ARL13B, ARMC1, ARMC8, ARRB1, ARSB, ASB7, ASH1L, ATF6, ATG5, ATG7, ATL3, ATM, ATP13A3, ATP6V1D, ATRN, ATXN10, AVL9, B3GALNT2, BBS4, BBS5, BBS7, BCAS3, BDH1, BDP1, BKGD, BLMH, BPTF, BRAF, BRCA1, BRCC3, BRWD3, BTBD10, BUD13, C10orf143, C2orf69, C4orf33, C5orf34, CACUL1, CALU, CAMKMT, CAMSAP2, CARF, CASK, CASP2, CASP6, CASP9, CAST, CCAR1, CCDC126, CCDC158, CCDC191, CCDC66, CCT6B, CD109, CD247, CD2AP, CDC123, CDC16, CDC27, CDK12, CDK13, CDK5RAP2, CENPI, CEP112, CEP152, CEP350, CEP43, CEP95, CFAP69, CFDP1, CGRRF1, CHD8, CHFR, CIP2A, CKAP5, CLASP1, CLEC16A, CLOCK, CLSTN2, CMSS1, CNNM2, CNOT9, COG7, COL5A2, COMMD1, CPNE3, CRCP, CREBBP, CROCC, CSPP1, CSTPP1, CTDSP2, CTPS2, CUL5, CYBRD1, CYP20A1, CYP46A1, CYTH3, DAZAP1, DBR1, DCAF1, DCAF17, DCAF6, DCP2, DCUN1D2, DCUN1D4, DDX39B, DDX50, DENND5B, DHRS7B, DHX33, DNA2, DNAI4, DPY19L4, DRC4, DTNBP1, DYNC2H1, ECD, EFCAB11, EFCAB5, EFCAB7, EHBP1, EHMT1, EIF2AK3, ELP3, EMC3, EP300, ERC1, ERCC8, ERI2, ESCO1, ESYT2, ETFDH, ETNK1, EVL, FAM120A, FAM120C, FAM161A, FAM193A, FAM20B, FAM227B, FANCL, FANCM, FASTKD1, FBXL13, FBXL20, FBXO21, FBXO33, FBXO36, FBXO45, FBXW4, FHIP1B, FLVCR1, FMN2, FOCAD, FRA10AC1, FUBP3, G3BP2, GALNT11, GAPVD1, GATB, GBF1, GDA, GFPT1, GID4, GLCCI1, GLG1, GLMN, GLT8D2, GMNN, GNL3L, GNPTAB, GOLM2, GPATCH1, GSTCD, GSTO2, GTF2F2, GTF2H1, GTF3C1, HACL1, HAUS6, HDAC3, HEATR3, HEATR5B, HELQ, HERC1, HERC2, HERC4, HERC5, HERPUD2, HGSNAT, HLTF, HMGXB3, HNRNPM, HSPBAP1, HTT, HYCC2, IBTK, IFT140, IFT38, IFT43, IFT56, IFT80, IFTAP, IGF2R, IGHMBP2, INTS10, INTS4, INTS6L, INVS, IP6K1, IPMK, IQCB1, ITSN1, JMY, KANSL1L, KAT6B, KCTD13, KCTD20, KCTD3, KDM1B, KDM2A, KDM3B, KDM4A, KDM7A, KIAA0319L, KIAA0586, KIF27, KIZ, KLHDC1, KLHL22, KMT2C, KMT2E, LANCL2, LANCL3, LARGE1, LARS2, LETM1, LIN52, LIN54, LONP2, LRCH3, LRIG2, LUC7L, LYRM7, MAGI1, MAN2A2, MAP3K3, MAPDA, MAPK14, MAPK8, MAPK9, MAPKBP1, MAPRE1, MARK3, MBTD1, MCCC1, MCCC2, MCEE, MCM8, MED15, MGAT4A, MICU1, MIPEP, MIS18BP1, MKS1, MLLT10, MLXIP, MNS1, MPPE1, MROH1, MSH2, MTFR1, MTMR12, MTO1, MTOR, MTPAP, MYO18A, MYO9A, N4BP1, N4BP2L2, NAA25, NAA30, NAPB, NAT10, NBEAL1, NCAPD2, NCOA1, NEDD9, NEK9, NME5, NMRK1, NOAZFP, NOS1AP, NPHP4, NR2C1, NRAS, NSD1, NSMAF, NSMCE1, NSRP1, NSUN4, NT5DC1, NT5DC3, NUMB, NUP107, NUP155, NUP214, NUP93, OFD1, ORC2, OSBPL11, OSTM1, OXCT1, P4HA1, PAAF1, PAFAH2, PAN3, PAPOLG, PARP11, PAXIP1, PBRM1, PCID2, PCMTD1, PEX1, PEX13, PGAP2, PGGT1B, PGK1, PHC3, PHF8, PHTF1, PIK3C2A, PIP5K1A, PLEKHB2, PLEKHM3, PNISR, POC5, POGZ, POLB, POLK, POLR1A, POLR1B, POMT2, PPIL4, PPM1L, PPP2R5C, PPP4R1, PPP6C, PREPL, PRKAA2, PRKCE, PRKRIP1, PRMT2, PRPF3, PRPSAP2, PRR14L, PTPN2, PTPN4, PUS10, PWWP2A, QRICH1, QTGAL, R3HDM1, RABEP1, RACGAP1, RAD17, RAD54L2, RALGAPA1, RALGAPA2, RALGPS1, RARS1, RASA2, RBL2, RBM14, RBM41, RC3H2, RCBTB2, RCC2, RECK, REV1, REV3L, RFWD3, RIBC1, RIC1, RMND1, RNF138, RNF213, RNF216, RNPC3, RPF2, RPGR, RPTOR, RTN4IP1, RUBCN, RYK, SAFB, SANBR, SAP130, SAXO2, SCAI, SCAPER, SCLT1, SCRN1, SDAD1, SEC16A, SEC23IP, SEC24A, SEC24B, SEC31A, SEC63, SELENOF, SELENOI, SENP1, SENP2, SENP8, SETD2, SETD3, SETDB2, SFSWAP, SFXN2, SHROOM3, SIMC1, SIN3A, SIRT1, SLC12A6, SLC25A17, SLC25A26, SLC25A30, SLC25A36, SLC25A37, SLC35A1, SLC36A4, SLC4A8, SLF1, SLMAP, SMARCAL1, SMARCC1, SMC5, SMC6, SMCHD1, SMG1, SMURF2, SMYD3, SMYD4, SNAP23, SNTB2, SNX14, SOS2, SPAG1, SPAG16, SPAG6, SPAST, SPATA7, SPEN, SPG11, SPIDR, SPOP, SRFBP1, SRPK1, ST3GAL3, ST8SIA5, STAG1, STAT3, STAU1, STIM2, STK11IP, STK35, STRADA, STX8, STXBP3, SUMF1, SUMO1, SUPV3L1, SWT1, TAF2, TAF4, TAOK1, TASP1, TATDN3, TBC1D14, TBC1D19, TBC1D9, TBCD, TENT4A, TERF1, TFDP1, THADA, THAP6, THOC5, TIA1, TIMM23, TIMMDC1, TM7SF3, TMCO4, TMED8, TMEM192, TMEM41B, TMEM62, TNPO3, TNRC6A, TNRC6B, TNRC6C, TOGARAM1, TP53BP1, TRAK2, TRAPPC13, TRIM4, TRPM7, TRRAP, TRUB1, TSEN2, TSGA10, TSHZ1, TSTD3P, TTBK2, TTC17, TTC28, TUBD1, TUBGCP4, TXLNG, TXNDC11, TXNDC16, TXNRD1, U2AF2, UBAP1, UBE2E1, UBE2K, UBE2Q2, UBE3C, UBE4B, UBR1, UBR4, UFD1, UHRF2, ULK4, UPF1, UPRT, URB1, URB2, URGCP, URI1, UROS, USP10, USP14, USP34, USP38, USP9X, UTP20, VAPB, VPS13D, VPS39, VPS45, VPS52, WAPL, WDHD1, WDR19, WDTC1, WHAMM, WWOX, XPO1, XPO6, XPOT, XPR1, XRN1, XRRA1, YARS2, YIPF5, YTHDC2, YWHAE, ZBTB25, ZC4H2, ZCCHC4, ZCWPW2, ZFAT, ZFP90, ZHX3, ZMAT3, ZMYM6, ZNF16, ZNF189, ZNF268, ZNF37A, ZNF382, ZNF383, ZNF398, ZNF44, ZNF568, ZNF605, ZNF609, ZNF681, ZNF691, ZNF7, ZNF829, ZNRF2, ZXDC, ZZEF1

Column: 41467_2022_33140_MOESM5_ESM.xlsx-322320_3_data_set_6842449_rh6lh-OLI_PG_m7
Caption: segregation, we identified pathways that are differentially weighted in each microglia subtype using gene module**2**  Supplementary Data 2
Genes (589): ABCD2, ABCD4, ABLIM3, ABTB3, ACAT1, ACLY, ACSL6, ACTL6B, ACTMAP, ACTN1, ACVR1, ADAMTSL1, ADCY1, ADCY2, ADCY3, ADSL, AFF2, AGBL1, AGBL4, AGO1, AGT, AKAP3, ALDH4A1, ALK, ANKFN1, ANKMY2, ANKRD6, ANO4, ANTXR2, AP3B2, APAF1, APOA2, AQP4, ARHGAP18, ARHGAP26, ARMH1, ARRDC4, ARSG, ARSL, ASB13, ASB16, ASIC2, ASS1, ATCAY, ATG14, ATG16L2, ATP2C2, ATP6V0D2, ATP6V1C2, AXDND1, AXL, BAK1, BCAN, BEGAIN, BEST3, BMPR1B, BNC2, BSN, BTD, BTN1A1, C1QL1, C1orf53, C20orf204, C2CD2L, C2orf68, C4orf51, C5orf58, C7, C8orf34, CACHD1, CACNA1A, CACNA1C, CACNA1E, CACNA2D3, CACNB2, CACNG3, CADPS, CALHM4, CAMK1D, CARD11, CARMIL2, CASKIN1, CCDC57, CCDC78, CCL24, CCN6, CD200R1, CD38, CD86, CDC45, CDH13, CDH9, CDK15, CDYL2, CELF2, CENATAC, CEP76, CEP89, CERS6, CFAP119, CGREF1, CHCHD6, CHD5, CHRDL1, CHRM2, CHST1, CLCN2, CLPB, CMTM2, CMTM8, CNBD1, CNNM3, CNOT6, CNTN3, CNTN6, CNTNAP2, COG4, COL13A1, COL15A1, COL24A1, COL4A4, COTL1, CRB1, CSMD3, CSRNP3, CTNNA2, CYP7B1, DAB1, DAB2IP, DACH2, DAPK1, DAPK3, DCLK1, DCLK2, DDAH2, DDX31, DDX4, DDX59, DESI1, DGKE, DGKG, DIAPH1, DISP1, DISP3, DLGAP1, DLGAP2, DLGAP3, DNAAF11, DNAH3, DNAJC12, DNAJC21, DOK5, DOK6, DPP10, DPYSL3, DPYSL4, DRD2, DRG2, DRP2, DTHD1, DUSP4, EAF2, EBF3, EDNRB, EFNA5, EGFR, EIF2B2, EIF3J, ELAPOR1, ELP1, EMC7, ENTPD5, EPHA3, EPHA4, EPHA6, EPHB1, EPHX2, ERICH1, ESYT1, ETV1, EVC, EVC2, F10, F2R, FAM135B, FAM184B, FARP1, FAT3, FGF14, FGFR1, FHOD3, FIBP, FLI1, FMNL1, FRAS1, FRMPD3, FRMPD4, FRRS1L, FSTL4, FYB2, GABRB1, GAD2, GALNT13, GALNT14, GALNT16, GALNT17, GALNTL6, GATA5, GCK, GFAP, GFRA3, GIPC2, GLIS3, GNPAT, GOLGA3, GPC5, GPD1, GPLD1, GRIA1, GRIK1, GRIK3, GRIN2A, GRIP1, GRM5, GRM7, GSE1, GTF2A2, GUCY1A2, GYG2, HAS1, HCN1, HDDC2, HEYL, HK2, HMGCLL1, HMOX1, HOXC9, HS3ST4, HS6ST2, HS6ST3, HSD11B2, HSD17B10, HSPB8, IDNK, IGDCC4, IGSF21, IGSF23, IHO1, IL23R, INO80D, INSYN1, IQCJ, IRAK3, IRF3, ITGA7, ITGA8, ITM2A, JPH1, KALRN, KANK2, KATNA1, KCNB1, KCNB2, KCND2, KCND3, KCNH2, KCNH3, KCNH5, KCNH8, KCNIP1, KCNIP4, KCNJ4, KCNMA1, KCNN2, KCNQ5, KCP, KIAA1549L, KIAA2012, KLC4, KLF17, KLHL1, KLHL29, KSR2, LIX1, LONRF2, LRFN2, LRIG3, LRMDA, LRP1, LRP2, LRP8, LRRC56, LRRC7, LRRIQ1, LRTM1, LURAP1L, LUZP2, LYSMD1, MAP3K5, MAP3K9, MBD6, MBTPS2, MCF2L2, MCHR2, MED12L, MEIG1, MEIKIN, MERTK, METRNL, MINDY1, MLC1, MLXIPL, MLYCD, MMP2, MOB1B, MOV10, MOV10L1, MRC2, MTUS2, MYBPC1, MYO16, MYO18B, MYO5C, MYOC, MYOM1, NABP1, NALF1, NAPRT, NBL1, NCOA3, NDRG4, NDST3, NEBL, NETO1, NEU1, NFKBIZ, NNAT, NOD1, NOL4, NPFF, NPFFR2, NPL, NPM2, NPR1, NREP, NRG1, NRG3, NRSN2, NSD2, NTN1, NTNG2, NTRK3, NXPE4, NXPH1, NXPH2, NYAP2, OBSL1, OCIAD2, ODC1, ODF2, OLFM3, OPCML, OPHN1, OPN5, ORMDL2, OSBPL10, OTUD5, OVGP1, OXNAD1, P3H2, PA2G4, PALD1, PCDHGA4, PCGF6, PCSK5, PDE7A, PDZD2, PEX39, PFKFB2, PGLYRP2, PGM2, PHOSPHO2, PIK3CD, PIN4, PIP5K1B, PIWIL1, PKP2, PLA2R1, PLAC8, PLCL2, PLCXD3, PLEKHG4B, PLOD2, PLPPR1, PLSCR4, PLXNA4, PLXNB2, PML, PMM2, PODXL, POLR3A, PPARG, PPCDC, PPP1R42, PRMT7, PRPH2, PRR16, PSMA5, PTCHD4, PTGES, PTPA, PTPN7, PTPRB, PTPRG, PTPRM, PTPRN2, PTPRO, PTPRR, RAB11B, RAB17, RAB37, RAB3C, RAB3IP, RAD54L, RANBP10, RARRES2, RASGEF1B, RAVER2, RBKS, RBP4, REXO1, RFX4, RGMA, RGN, RGS22, RHBG, RHOJ, RIC3, RIPOR3, ROBO2, RORB, RPA2, RSAD1, RUNX1T1, RXFP1, RYR2, SAAL1, SAMD5, SAP30BP, SDC2, SDHAF3, SEH1L, SEMA3A, SEMA3C, SERHL2, SESN2, SEZ6L, SGCZ, SH3TC1, SHANK2, SHC3, SHISA6, SHISA7, SHISA9, SLC16A9, SLC19A1, SLC1A2, SLC24A4, SLC25A25, SLC25A33, SLC26A4, SLC26A8, SLC28A1, SLC2A12, SLC30A4, SLC35A5, SLC35F3, SLC35F4, SLC35G1, SLC38A1, SLC38A3, SLC39A14, SLC41A2, SLC46A3, SLC4A11, SLC4A4, SLC4A7, SLC5A12, SLC7A8, SLC7A9, SLCO4C1, SLIT1, SMG9, SMPD2, SNTA1, SNX19, SNX25, SNX32, SORCS2, SORCS3, SOX6, SOX9, SPATS1, SPEG, SPHKAP, SPTY2D1, SRP72, SRPX2, SRRM3, ST6GAL2, ST6GALNAC5, ST8SIA1, ST8SIA4, STAP2, STK38L, STMN3, STON2, SULF1, SUSD4, SV2B, SVEP1, SVOP, SWAP70, SYNDIG1, SYT16, SYTL3, TACC2, TACR1, TARBP2, TBC1D1, TBC1D25, TBC1D30, TCF3, TEK, TENM4, TEX9, TGFB2, THBS3, THTPA, TIAM2, TMA16, TMEM116, TMEM131L, TMEM132D, TMEM132E, TMEM164, TMEM170A, TMEM266, TMTC1, TNR, TOX3, TRANK1, TREH, TRIM63, TRIM9, TRMT5, TSHZ2, TSPAN33, TTC39A, TTYH3, TULP3, TVP23A, TWSG1, UBAP1L, UBASH3B, UBXN11, UNC13C, USH2A, VAV2, VPS18, VSIG10, VWA5B2, WDR37, WDR45, WWTR1, XAGE3, XKR4, XKR6, XPA, YIPF1, YIPF7, ZFP36L1, ZFYVE21, ZNF140, ZNF347, ZNF385D, ZNF570, ZNF804A, ZNF81
